Paper: PMC5830911
Gene lists read by software from the paper's tables and supplementary files (Rummagene). Names were converted to human gene symbols, whatever the organism studied; row order is not kept.

Column: mmc2.xlsx-Sheet2-Gene_Symbol
Caption: interactions. Line thickness is proportional to the confidence level of each interaction. See also **Table S1**  Table S1. Highly Regulated Genes Shared by Primary/hPSC-Derived Cells
Genes (104): A2M, ACKR3, ACTN1, ACTN4, ADGRB3, AOX1, ARHGDIB, C1S, C1orf198, C1orf21, CAV2, CDH6, CLMN, COL14A1, COL6A3, COL6A6, COL8A1, CPXM1, CRIM1, CRISPLD2, CSPG4, CXCL14, DCN, DOCK10, EDIL3, ELOVL2, EMB, EMCN, EPHA2, FAM20A, FAT1, FGF7, FMO4, FOS, FRMD3, FRMD4A, GAS7, GCNT2, GCNT4, GJA1, GLIS1, HAND2, HDAC9, HTRA3, IGFBP3, IGFBP7, IL17RE, IL1R1, IRAK3, ITGA3, JPH2, KCNK1, KDR, KRT18, KRT8, L1CAM, LAMA2, LIN7A, MAMLD1, MAP2, MCAM, MGLL, MMP2, MYH9, MYL9, MYLK, NCALD, NES, NFIA, NHS, NR2F2, NRCAM, OLFML1, OLFML3, OLR1, P3H2, PAMR1, PCOLCE2, PDE1C, PDGFA, PDGFRA, PDPN, PGAP4, PLCB4, PPIC, PRDM6, PTGDS, PTPN14, ROR2, SLC7A11, SLC8A1, SORBS2, SORT1, SPON2, SPX, STC2, SVEP1, TCIM, TNFSF10, TRPC4, TSPAN14, UCP2, WNT11, WNT2
